Paper: PMC10608708
Source: Rummagene, which extracts columns of genes from supplementary tables. Genes are given as human symbols even where the study used another organism, and not in the table's order.

Column: medicina-59-01740.nxml--Target
Caption: TP53, EGFR, CTNNB1, JUN, PPARA, TNF, and F2. The complete results are illustrated in **Table 3**  The top 10 targets of the PPI networkAKT1ALBSRCTP53EGFRCTNNB1JUNPPARATNFF2
Genes (10): AKT1, ALB, CTNNB1, EGFR, F2, JUN, PPARA, SRC, TNF, TP53
